Paper: PMC5217006
Gene lists read by software from the paper's tables and supplementary files (Rummagene). Names were converted to human gene symbols, whatever the organism studied; row order is not kept.

Column: oncotarget-07-48130.nxml--Gene
Caption: Genotype data from extended NER pathway gene regions encompassing **5**  Detailed information of 43 genotyped SNPs in NER pathwayIn databaseERCC1ERCC2ERCC3ERCC4ERCC5ERCC6ERCC8XPAXPCDDB2
Genes (10): DDB2, ERCC1, ERCC2, ERCC3, ERCC4, ERCC5, ERCC6, ERCC8, XPA, XPC
